Paper: PMC9589230
Source: Rummagene, which extracts columns of genes from supplementary tables. Genes are given as human symbols even where the study used another organism, and not in the table's order.

Column: Table1.XLSX-Sheet1-Unnamed_1
Caption: Click here for additional data file
Genes (87): AKAP17A, APEX2, APOO, ARHGAP4, ARMCX1, ARMCX5, BRWD3, BTK, CA5B, CD40LG, CD99, CENPI, CLCN4, CLIC2, CUL4B, DDX3X, DLG3, DRP2, FAM3A, FGD1, FHL1, FUNDC2, GAB3, GK, GPC4, GPR174, GRIPAP1, HCFC1, HDAC6, HDAC8, IDH3G, IDS, IL3RA, INTS6L, IRAK1, ITM2A, KDM6A, LONRF3, MAOB, MAP7D3, MORF4L2, MSL3, MTM1, NAA10, NHSL2, OFD1, PIM2, PIN4, PPP2R3B, PSMD10, PUDP, RADX, RBM3, RENBP, RNF113A, RPGR, RPS4X, RRAGB, RTL5, SASH3, SAT1, SCML1, SLC25A43, SLC25A5, SLC25A6, SRPK3, STEEP1, SYN1, TCEANC, TIMM17B, TIMP1, TLR8, TMEM187, TMSB4X, TREX2, TSR2, UTP14A, WDR13, WDR44, WWC3, ZDHHC9, ZMYM3, ZNF275, ZNF449, ZNF630, ZNF75D, ZRSR2

Column: Table1.XLSX-Sheet1-Unnamed_2
Caption: Click here for additional data file
Genes (88): AKAP17A, APEX2, APOO, ARHGAP4, ARMCX1, ARMCX5, BRWD3, BTK, CA5B, CCNQ, CD40LG, CD99, CENPI, CLCN4, CLIC2, CUL4B, DDX3X, DLG3, DRP2, FAM3A, FGD1, FHL1, FUNDC2, GAB3, GK, GPC4, GPR174, GRIPAP1, HCFC1, HDAC6, HDAC8, IDH3G, IDS, IL3RA, INTS6L, IRAK1, ITM2A, KDM6A, LONRF3, MAOB, MAP7D3, MORF4L2, MSL3, MTM1, NAA10, NHSL2, OFD1, PIM2, PIN4, PPP2R3B, PSMD10, PUDP, RADX, RBM3, RENBP, RNF113A, RPGR, RPS4X, RRAGB, RTL5, SASH3, SAT1, SCML1, SLC25A43, SLC25A5, SLC25A6, SRPK3, STEEP1, SYN1, TCEANC, TIMM17B, TIMP1, TLR8, TMEM187, TMSB4X, TREX2, TSR2, UTP14A, WDR13, WDR44, WWC3, ZDHHC9, ZMYM3, ZNF275, ZNF449, ZNF630, ZNF75D, ZRSR2
